Paper: PMC9631709
Source: Rummagene, which extracts columns of genes from supplementary tables. Genes are given as human symbols even where the study used another organism, and not in the table's order.

Column: advancesADV2022007028.nxml--Unnamed_0
Caption: trigger catabolic processes that bring about joint damage. These apparent similarities are detailed in **Table 1**  Comparison between RA, OA, and HAInitiationIntraarticular mechanismsMMP involvementMMP-1MMP-2MMP-3MMP-8MMP-9MMP-10MMP-13MMP-14 (MT-MMP1), activator for pro–MMP-2
Genes (6): MMP10 MMP13 MMP2 MMP3 MMP8 MMP9
